Paper: PMC8529994
Source: Rummagene, which extracts columns of genes from supplementary tables. Genes are given as human symbols even where the study used another organism, and not in the table's order.

Column: DataSheet_2.docx-0-Unnamed_0
Caption: and validated (ISO9001) multiplex immunoassay based on xMAP technology (Luminex Corporation, Austin, USA) ( **Supplementary Table S1**)  Click here for additional data file
Genes (32): IL13, CCL22, IL22, IL10, TNFSF10, VEGFA, IL17A, IL15, CRP, IL1A, FASLG, IL6, CCL8, S100A8, CD40LG, CCL2, IL21, IL18, IL33, TNF, CCL4, CXCL10, IL1B, CCL17, CXCL9, SAA1, IFNG, IL25, IL2, CXCL8, EGF, CCL1
